Gene lists read by software from the paper's tables and supplementary files (Rummagene). Names were converted to human gene symbols, whatever the organism studied; row order is not kept.

Genes (12): ACSM5, CREG1, DGAT2, FOS, HIF1AN, IGF2, MGLL, NCOA2, PIK3R1, PPARG, PPARGC1A, SCD
Column: 41598_2020_67015_MOESM3_ESM.xlsx-Significant_eSNPs_BC1_LD-Associated_Gene
Caption: associated eSNPs were identified in the BC1_LD, BC1_DU and BC1_PI animals, respectively (Supplementary Table **S2**)  Supplementary Table S2

Genes (124): ACAD11, ACAD9, ACP3, ACSM3, ACSM5, ADRA1B, ANO9, ARL6IP5, ARL8B, ATG7, ATP2A1, ATP2B1, ATP2B2, ATXN2L, BFSP2, BRCA2, BRK1, CABP4, CACNA1E, CCP110, CD248, CDO1, CHCHD6, CHST13, CLSTN2, CNTN3, COG7, COL27A1, CRYM, DCUN1D3, DEAF1, DLG2, DNAH3, DPH6, DPP3, EDEM1, EEF2K, EFCAB12, EFCC1, EGLN3, ETS1, FAM177A1, FANCD2, FBLN2, FNIP1, FSTL4, GDE1, GGA2, GINS3, GPR139, H1-8, HRH1, HS3ST2, HSD17B4, HSPA4, IFT122, IL5RA, IQCK, IQSEC1, IRAK2, ITPR1, KCNJ5, KY, LDAF1, LHFPL4, LMCD1, LRRC56, LRRN1, MAGI1, MAZ, MIPOL1, MITF, MTMR14, NDUFV1, NPAS3, OTOA, PANX1, PDZRN3, PLXND1, PPARG, PPP6R3, PRKCB, PSMA6, RAB6B, RALGAPA1, RBPJ, REXO5, RPN1, RPUSD3, SCNN1B, SCNN1G, SEC13, SEMA6A, SETD5, SHQ1, SLC25A21, SLC6A11, SLC6A6, SMG1, SRPRB, SSUH2, STIM2, SULF1, SUMF1, SYT12, SYT17, TAMM41, TF, TMC5, TMC7, TMCC1, TMEM108, TNIK, TPK1, TRAM1, TRIM42, TSEN2, UBA5, USP31, VGLL4, VWA3A, WNT7A, XPO6, XYLT1
Column: 41598_2020_67015_MOESM3_ESM.xlsx-Significant_eSNPs_BC1_LD-Gene_Symbol
Caption: associated eSNPs were identified in the BC1_LD, BC1_DU and BC1_PI animals, respectively (Supplementary Table **S2**)  Supplementary Table S2

Genes (106): ACCSL, ACSM3, ACSM5, ADCY8, ALDH3A2, ALDH3B2, ANO9, ARFGEF1, ATRN, CADM1, CADPS2, CAPN1, CBLIF, CCDC86, CCDC87, CD6, CDC42BPG, CDH13, CDH20, CDYL2, CHKA, CLCN1, CMIP, COL14A1, CPSF7, CRYM, CTNND1, DAGLA, DCUN1D3, DEAF1, DERL1, DNAH3, DTX4, EEF2K, EFHC1, ELF5, ESR1, EXOC4, FAM78B, FOXN3, GAN, GGH, GPHA2, GPR137, GRM8, GTF3C1, HS3ST2, HSD17B12, IL17A, INCENP, IPO5, KATNIP, KCNG4, KDM2A, KLC2, LDAF1, LDLRAD3, LRIG2, LRRC56, MBTPS1, MEN1, MLLT3, MRPL16, MS4A5, NCALD, NFE2L3, OTOA, P2RX3, PACS1, PATL1, PCCA, PCNX3, PHF21A, PPP1R17, PPP6R3, PRKAG2, PTGDR2, RAB3IL1, REXO5, RNF216, SEPTIN7, SERPING1, SF1, SHANK2, SKAP2, SLC15A1, SLC22A8, SLC39A13, SLC44A1, SLC45A4, SLC52A3, SMG1, SORT1, SPATS2L, STX3, SYPL2, TIMM10, TMEM109, TMEM138, TNS3, TSPAN18, ULK2, VPS37C, VWCE, XYLT1, ZNF287
Column: 41598_2020_67015_MOESM3_ESM.xlsx-Significant_eSNPs_BC1_DU-Gene_Symbol
Caption: associated eSNPs were identified in the BC1_LD, BC1_DU and BC1_PI animals, respectively (Supplementary Table **S2**)  Supplementary Table S2

Genes (77): ACSM5, ANGPT4, ANK2, ANO9, ARSJ, BLK, BPIFB4, CAMK2D, CAPN1, CARS1, CCDC87, CCNJL, CCS, COG7, CRY2, CSMD2, CTNND2, DAPK1, DEAF1, DHCR7, DNAH9, EEF2K, FBXL7, FOXN3, G3BP1, GABRB2, GALNT7, GATA4, HLF, HS3ST2, IQUB, KCNK13, KDM2A, KIZ, LGALS12, LRFN3, LRRC20, LRRC56, MACROD1, MED27, METTL14, MRPL19, MS4A2, MYRF, NAV2, NCAM1, NDST3, NDUFV1, NRDE2, OR5B21, PHF20, PPP1R16B, PPP6R3, PRRC2B, PSMC1, PSMD13, SACK1G, SHANK2, SIRT2, SLC13A1, SLC22A6, SLC3A2, SLC5A10, STX5, SYNPO2, SYT12, TDP1, TET2, TEX12, TRIB3, TRIO, TSPAN18, TYSND1, UGT8, UTP18, XKR6, ZNF608
Column: 41598_2020_67015_MOESM3_ESM.xlsx-Significant_eSNPs_BC1_PI-Gene_Symbol
Caption: associated eSNPs were identified in the BC1_LD, BC1_DU and BC1_PI animals, respectively (Supplementary Table **S2**)  Supplementary Table S2

Genes (6): ACSM5, ACSS2, ATF3, DGAT2, FOS, IGF2
Column: 41598_2020_67015_MOESM2_ESM.xlsx-Significant_eSNPs_3BCs-Associated_Gene; 41598_2020_Article_67015.nxml--Gene
Caption: of ACSM5, ACSS2, ATF3, DGAT2, FOS and IGF2 (FDR < 0.05) genes (Supplementary Table **S1**)  Supplementary Table S1

Genes (70): ACSM3, ALDH3B2, ANO9, ATP2A1, BRCA2, CAPN1, CARS1, CCDC87, CCS, CDC42BPG, COG7, CPSF7, CRYM, CTNND1, DCUN1D3, DEAF1, DHCR7, DNAH3, DTX4, EEF2K, EFEMP2, FADS1, FOXN3, GGA2, GPR137, GPR139, HS3ST2, INCENP, KCNK13, KDM2A, KLC2, LDAF1, LRRC56, MEN1, MRPL16, MYRF, NDUFV1, NFAT5, NID2, OR5B21, OTOA, P2RX3, PATL1, PCNX3, PPP6R3, PSMC1, PTGDR2, RAB3IL1, RELA, REXO5, ROBO2, SCNN1B, SF1, SH3RF3, SHANK2, SLC22A6, SLC22A8, SMG1, STX3, STX5, SYT17, TDP1, TMC5, TMC7, TSPAN18, USP31, VPS37C, VPS51, XYLT1, ZPLD1
Column: 41598_2020_67015_MOESM2_ESM.xlsx-Significant_eSNPs_3BCs-Gene_Symbol
Caption: of ACSM5, ACSS2, ATF3, DGAT2, FOS and IGF2 (FDR < 0.05) genes (Supplementary Table **S1**)  Supplementary Table S1

Genes (14): ACAA2, CREG1, DGAT2, HIF1AN, LPIN1, MLXIPL, NCOA1, NCOA6, PDHX, PPARA, PPARG, PPARGC1A, PRKAA1, SCD
Column: 41598_2020_67015_MOESM5_ESM.xlsx-Sheet1-Gene
Caption: the supplementary table S1, but only eQTL hotspots are discussed in detail (Supplementary Table **S4**)  Supplementary Table S4

Genes (6): AOX1, DIO2, E2F1, NFKBIA, PLIN2, TCF7
Column: 41598_2020_67015_MOESM5_ESM.xlsx-Sheet1-Candidate_genes
Caption: the supplementary table S1, but only eQTL hotspots are discussed in detail (Supplementary Table **S4**)  Supplementary Table S4

Genes (24): ACAA2, ACSM5, ACSS2, CREG1, DGAT2, ETS1, FOS, HIF1AN, IGF2, LPIN1, MGLL, MLXIPL, NCOA1, NCOA2, NCOA6, NR1H3, PDHX, PEX2, PIK3R1, PPARA, PPARG, PPARGC1A, PRKAA1, SCD
Column: 41598_2020_67015_MOESM4_ESM.xlsx-Sheet1-Gene
Caption: SSC1-SSC3, SSC6-SSC10, SSC12, SSC14 and SSC16-SSC18, and are represented in Fig. 4 (Supplementary Table **S3**)  Supplementary Table S3

Genes (13): AOX1, DIO2, E2F1, EBF1, ESR1, ESRRA, FOXA2, NFKBIA, NR1H3, PLIN2, RXRG, SREBF1, TCF7
Column: 41598_2020_67015_MOESM4_ESM.xlsx-Sheet1-Candidate_genes
Caption: SSC1-SSC3, SSC6-SSC10, SSC12, SSC14 and SSC16-SSC18, and are represented in Fig. 4 (Supplementary Table **S3**)  Supplementary Table S3

Paper: PMC7300017
